Paper: PMC8385668
Gene lists read by software from the paper's tables and supplementary files (Rummagene). Names were converted to human gene symbols, whatever the organism studied; row order is not kept.

Column: Table_1.docx-0-Target_Gene
Caption: as an internal control. The primers used for RT-PCR analyses are listed in the **Supplementary Table 1**  Click here for additional data file
Genes (12): B2M GAPDH HLA-A HLA-B HLA-C IRF1 NLRC5 PSMB8 PSMB9 PTPN11 TAP1 TAP2
